Source: Rummagene, which extracts columns of genes from supplementary tables. Genes are given as human symbols even where the study used another organism, and not in the table's order.

Genes (31): RACK1, NCK1, SGPL1, P4HB, FMR1, BCL2, BAX, DNMBP, AKT1, PDIA6, SEL1L, OS9, MARCHF5, BCL2L11, PTPN1, ABL1, RNF13, SERPINH1, FLNA, RNH1, PUM1, MAP3K5, RPAP2, TRAF2, TUBB, BBC3, MAPK8, TMBIM6, STUB1, PTPA, STIM1
Column: main.nxml-Table_1-Biological_functions

Paper: PMC11007444
